Paper: PMC6549077
Source: Rummagene, which extracts columns of genes from supplementary tables. Genes are given as human symbols even where the study used another organism, and not in the table's order.

Column: or-42-01-0079.nxml--Variables
Caption: to low-risk in the OS and DFS of PDAC (Fig. 3A and B and **Table I**)  Survival analysis of the cystatin gene family in patients with early-stage PDACCST1CST2CST3CST4CST5CST6CST7
Genes (7): CST1, CST2, CST3, CST4, CST5, CST6, CST7
